Paper: PMC421754
Source: Rummagene, which extracts columns of genes from supplementary tables. Genes are given as human symbols even where the study used another organism, and not in the table's order.

Column: 1471-2156-5-11.nxml--Gene
Caption: the main haplotypes whose frequencies were higher than 1% [14], is presented in Table **2**  Number of main haplotypes observed within genes compared to the number of possible haplotypes and yin yang haplotype distributionApoECOL1A1ER-αLEPRPTHR1TGF-β1UCP3VDR
Genes (5): PTH1R COL1A1 LEPR UCP3 VDR
